Paper: PMC9350427
Source: Rummagene, which extracts columns of genes from supplementary tables. Genes are given as human symbols even where the study used another organism, and not in the table's order.

Column: PHY2-10-e15405-s001.docx-0-Supplementary_Table_1_SYBR_RT-PCR_primers
Caption: analysis was performed utilizing Prism 7000 and SYBR green rat or mouse primers (Table **S1**)  Table S1  Click here for additional data file
Genes (7): ABCB11, ACLY, GK, HMGCR, NR0B2, NR1H4, SQLE
